Paper: PMC13686171
Source: Rummagene, which extracts columns of genes from supplementary tables. Genes are given as human symbols even where the study used another organism, and not in the table's order.

Column: ppat.1014407.s006.xlsx-XL_MS_set_2-File_ID
Genes (10): ATP5PF, F10, F11, F12, F3, F5, F7, F8, F9, MAMLD1
